Paper: PMC5641939
Gene lists read by software from the paper's tables and supplementary files (Rummagene). Names were converted to human gene symbols, whatever the organism studied; row order is not kept.

Column: PHY2-5-e13459.nxml--MKPs; PHY2-5-e13459.nxml--MKP
Caption: acute exercise in skeletal muscle, whereas no change was observed in adipose tissue (Fig. **3**)  Regulation mRNA expression of MKPs in skeletal muscle and adipose tissue in relation to long‐term exerciseAllDUSP5DUSP4DUSP6DUSP10DUSP2DUSP1DUSP8DUSP16DUSP7
Genes (9): DUSP4, DUSP1, DUSP7, DUSP10, DUSP5, DUSP2, DUSP8, DUSP16, DUSP6
